Paper: PMC6428148
Gene lists read by software from the paper's tables and supplementary files (Rummagene). Names were converted to human gene symbols, whatever the organism studied; row order is not kept.

Column: peerj-07-6602-s005.xlsx-Sheet1-Gene
Caption: neighboring genes in the golden snub-nosed monkey and black and white snub-nosed monkey, respectively (**Files S5**)  The list of ERV neighboring genes in R. roxellanaAll ERV neighboring genes found in the golden snub-nosed monkey, including the corresponding ERV numbers and accession numbers  Click here for additional data file
Genes (32): AAGAB ADGRB3 ALDH1A1 ARL11 CNTNAP5 COL19A1 COMMD1 DOCK5 DSG2 DZIP3 EIF2AK2 EPHX2 ERVV-2 GRIK2 HIVEP2 HSD11B1 IFT57 LPP NAV3 PEX3 PGM2L1 PNPT1 POFUT3 RRM1 SMAP1 STT3B TCAIM XRRA1 ZNF480 ZNF501 ZNF528 ZNF816
